Paper: PMC9199004
Source: Rummagene, which extracts columns of genes from supplementary tables. Genes are given as human symbols even where the study used another organism, and not in the table's order.

Column: Table3.XLS-Sheet0-Symbol
Caption: Click here for additional data file
Genes (658): ABCD4 ABHD10 ACTC1 ACTR3C ACVR1 ADAM9 ADAMTS14 ADAMTS15 ADAMTS2 ADI1 ADIPOR2 ADPGK ADRA2A AGPAT4 AGR2 AICDA ALDH2 ALKBH6 ANKRA2 ANKRD10 ANKS4B ANPEP AP2A1 APCDD1 ARF6 ARHGAP12 ARL4A ARMCX1 ATG12 ATG16L1 ATG5 ATOH8 ATP2A2 ATP8A1 ATRX AVEN B3GNT5 BACH1 BAMBI BCL2L10 BCL2L11 BCL6 BECN1 BEST4 BLMH BLOC1S6 BMP7 BMPR2 BRCA1 BRK1 BSG BTG3 BTN2A1 C12orf43 C19orf12 C5orf24 C5orf58 C8A C8orf33 C9orf72 CALB2 CALML4 CAMK2N1 CAMP CAPN5 CARS1 CASP3 CASP7 CBFB CCDC117 CCDC38 CCER1 CCK CCL1 CCL5 CCL8 CCN2 CCNA1 CCNA2 CCND1 CCNE2 CCNI CCNT2 CCR3 CCSAP CD1D CD226 CD40 CD69 CD99 CDCP1 CDKN1A CDKN2AIP CDKN3 CEBPB CENPQ CEP72 CEP76 CERS5 CFAP61 CFDP1 CFH CFL2 CHCHD1 CHD1 CHUK CLIP4 CLVS1 CMTM6 CMTR2 CNOT9 CNRIP1 COL13A1 COL1A1 COL1A2 COL25A1 COL4A1 COL4A2 COL4A5 COL5A1 COL5A2 COL8A1 COQ4 COX6B2 COX8C CPLX4 CPNE8 CREB1 CRKL CRP CRTAP CSAD CSF1R CXCL14 CXCL8 CXCR4 CYP24A1 CYP4X1 CYRIA DBF4 DCAF12 DCAF17 DCAF6 DCBLD1 DDHD1 DDX11 DDX49 DENND10 DEPDC4 DESI2 DIPK1C DIS3L DLGAP1 DMAC2 DMBT1 DNAJB7 DNAJC12 DNAJC25-GNG10 DOCK7 DOK5 DOLPP1 DRAM1 DTD1 DTNA DTNBP1 DYNC1LI2 E2F2 E2F3 E2F5 E2F7 EDNRA EED EGR2 ELAVL2 ELMOD2 ELOVL3 ELOVL5 ENPP5 ENSA EPC1 EREG ESR1 EVX2 EXTL2 F2 F3 FADD FAM120AOS FAM133A FAM222B FAM24A FAM32A FAM43A FAM81A FAP FBXO33 FBXO45 FBXO48 FICD FKBP14 FOXG1 FOXR2 FRG1 FXR2 FZD3 GABRB1 GALNT1 GALNT7 GALP GAN GCSAM GMNC GNA13 GNAI2 GNG10 GNPDA1 GOLGA7B GPD2 GPM6B GRIN2B GSKIP GXYLT1 H4C15 HBP1 HDAC7 HDAC8 HECTD2 HERPUD1 HILPDA HIPK3 HNRNPD HNRNPM HOATZ HOXA1 HTN3 HTR1E HTR1F HTR2C ID4 IDH1 IER2 IER3 IFNB1 IFRD1 IGSF1 IL10 IL12RB2 IL17A IL1R1 IL1RAP IL1RAPL2 IL3 IL36A IL36B IL36G IL36R IL36RN IL37 IL38 IL7 INO80D IP6K3 IRAK1 IRAK2 IRF5 IRS1 IRS4 ITGA2 ITGA8 JPT1 JUN KANK2 KCNAB3 KCNJ1 KCNK10 KCTD6 KDM4D KDM6B KIF22 KIR2DL2 KLHL20 KLHL28 KRT7 KRT85 KRTAP1-5 KRTAP13-1 KSR2 KXD1 LALBA LAMC1 LANCL1 LARP6 LARP7 LASP1 LBP LCA5L LEPROT LGI1 LGSN LHX1 LHX8 LHX9 LIN28A LIN28B LMBR1L LMNB2 LNPK LOXL2 LOXL4 LPAR2 LRMDA LRRC17 LRRC8C LRRC8D LTB LTF LTN1 MAGEB2 MANBAL MAP3K2 MAP4K4 MAPRE3 MAT2A MATN1 MBNL1 MCM10 MCPH1 MDM4 MEF2B MEIOB MET MEX3B MEX3C MIB1 MIER3 MKRN3 MLLT1 MLLT11 MMP16 MPDU1 MR1 MRFAP1 MRPL36 MS4A1 MSANTD3-TMEFF1 MTCH2 MTDH MTRES1 MYB MYH13 MYLIP MYO10 NABP1 NABP2 NAF1 NAPG NCEH1 NECAP1 NEDD4 NEUROD1 NFIB NFIX NHERF2 NID1 NID2 NLGN1 NOS2 NOVA1 NPR3 NR4A2 NSL1 NT5C3A NT5E NUBPL NUCB1 NUCLEOLIN NUFIP2 OMG OPALIN OR56B4 OR9Q1 OSER1 P3H1 P4HA2 PA2G4 PAAF1 PABPC1L2B PAFAH1B2 PARP16 PATE2 PBLD PBOV1 PBRM1 PBX3 PCGF3 PDCD1LG2 PDCD2L PDE4DIP PDE7A PDGFA PDGFB PDGFRA PDIK1L PEA15 PERP PEX11B PEX11G PFN2 PGBD2 PGK2 PGLYRP1 PGLYRP2 PGM1 PGM3 PHF20L1 PHKB PIK3R2 PIN4 PIP4K2A PIRT PLAGL2 PLEC PLEKHA3 PLEKHA4 PLEKHB2 PLK2 PLOD2 PLSCR4 PLXNB2 PMAIP1 PMM1 PNP POGLUT3 POLE2 PON2 PPARG PPARGC1A PPARGC1B PPBP PPID PPIL3 PPM1K PPP1R18 PPP1R2 PPP3CA PPP3R1 PRDM1 PRDX4 PRPF40A PRPF40B PRR15 PRR9 PRRG1 PSMA4 PSMC1 PSTK PTAFR PTEN PTGES2 PTGFRN PTH PTP4A1 PTPA PTPN13 PTPN20 PTPRK PTRH1 PUS10 PVRIG PXK R3HDM1 RAB27B RAB32 RAB38 RAD23B RAD54L RAP1B RARB RARG RARRES1 RASA1 RASIP1 RBM24 RBMS1 RBMXL2 RCAN1 REEP3 REV1 RFX6 RGS3 RGS4 RHEBL1 RHOBTB3 RIDA RIIAD1 RNF144B RNF148 RNF38 RORA RPN1 RRAD RRAGD RUNX1 RUNX2 S100A12 S100PBP S1PR1 SACK1F SAMD12 SAYSD1 SCAF11 SCML1 SCN2A SCN9A SDAD1 SDCBP2 SEC23A SEC61G SEC62 SFTPD SIGLEC15 SLC10A3 SLC12A4 SLC1A1 SLC1A2 SLC35B4 SLC35C1 SLC35F1 SLC38A1 SLC38A2 SLC45A3 SLC4A10 SLC4A7 SLC6A19 SLC7A1 SLC7A10 SLC7A11 SLC7A5 SLCO6A1 SMAD1 SMAP1 SMIM10 SMIM17 SMOC1 SNAI1 SNX16 SNX30 SNX7 SOCS1 SOCS3 SOX2 SP5 SPAG7 SPARC SPINK13 SPRED1 SRP14 SRSF10 SRSF7 STAC STAT1 STAT3 STIM2 STOX2 STRN STX1A STX2 STX7 SYNGR3 SYPL1 SYT1 SYT14 SYT4 SYT8 TADA1 TASOR TBC1D17 TCF15 TCF24 TDRKH TDRP TENT2 TFRC TGFBR1 TGFBR2 TGIF1 THEM4 TIA1 TIMELESS TIMM17B TLR1 TLR10 TLR3 TLR4 TLR9 TM4SF20 TMCO1 TMED10 TMED2 TMED3 TMED7 TMEFF1 TMEM100 TMEM121 TMEM170B TMEM181 TMEM185B TMEM41B TMEM59 TMEM87A TMSB15A TMSB4Y TMT1A TNFAIP2 TNFRSF10B TNFSF13B TNRC6A TOM1 TP53 TRAF6 TRAPPC14 TRIM14 TRIM71 TRIT1 TRPS1 TSC1 TTC31 TTI2 TTLL7 TTPA TUSC2 TWF1 TYW2 UAP1 UBC UBE2D2 UBE2I UBE2V2 UCP3 UGT2A3 UHRF1 UPP2 USP45 VCAM1 VCAN VEGFA VIM VWC2 VWCE WDR54 WDR82 WNK3 WNT5A WTAP YPEL2 YTHDC1 ZBTB11 ZBTB2

Column: Table2.XLS-Sheet0-Symbol2
Caption: Click here for additional data file
Genes (788): ABCD4 ABHD10 ACTC1 ACTR3C ACVR1 ADAM9 ADAMTS14 ADAMTS15 ADAMTS2 ADI1 ADIPOR2 ADPGK ADRA2A AGFG2 AGPAT4 AGR2 AICDA AKTIP ALDH2 ALKBH6 ANKRA2 ANKRD10 ANKRD52 ANKS4B ANPEP AP2A1 APCDD1 APP ARF6 ARHGAP12 ARID4A ARID4B ARL4A ARMCX1 ATG12 ATG16L1 ATG5 ATOH8 ATP12A ATP2A2 ATP8A1 ATRX AVEN B3GNT5 BACH1 BAMBI BBIP1 BCL2 BCL2L10 BCL2L11 BCL6 BECN1 BEST4 BLACAT1 BLMH BLOC1S6 BMP7 BMPR2 BNIP2 BRCA1 BRK1 BRMS1L BSG BTBD10 BTG3 BTN2A1 C12orf43 C18orf32 C19orf12 C5orf24 C5orf58 C8A C8orf33 C9orf72 CABCOCO1 CALB2 CALML4 CAMK2N1 CAMK2N2 CAMP CAMTA1 CAPN5 CAPRIN2 CARS1 CASP3 CASP7 CBFB CCDC117 CCDC38 CCER1 CCK CCL1 CCL5 CCL8 CCN2 CCNA1 CCNA2 CCND1 CCNE2 CCNG2 CCNI CCNT2 CCR3 CCSAP CD1D CD226 CD40 CD69 CD99 CDC37L1 CDCP1 CDKN1A CDKN2AIP CDKN3 CEBPB CENPQ CEP128 CEP72 CEP76 CERS5 CFAP61 CFDP1 CFH CFL2 CHCHD1 CHD1 CHRM2 CHUK CLIP4 CLVS1 CMTM6 CMTR2 CNOT9 CNRIP1 COL13A1 COL1A1 COL1A2 COL25A1 COL4A1 COL4A2 COL4A5 COL5A1 COL5A2 COL8A1 COMMD6 COQ4 COX6B2 COX8C CPLX4 CPNE8 CREB1 CRIM1 CRKL CROT CRP CRTAP CRYBG3 CSAD CSF1R CTDSPL CTSA CTSK CXCL14 CXCL6 CXCL8 CXCR4 CYBRD1 CYP24A1 CYP4X1 CYRIA DBF4 DCAF12 DCAF17 DCAF6 DCBLD1 DDHD1 DDIAS DDX11 DDX49 DENND10 DEPDC4 DERL2 DESI2 DIPK1C DIS3L DLGAP1 DMAC2 DMBT1 DNAJB7 DNAJC12 DNAJC25-GNG10 DOCK7 DOK5 DOLPP1 DRAM1 DTD1 DTNA DTNBP1 DUSP2 DYNC1LI2 E2F1 E2F2 E2F3 E2F5 E2F7 EDNRA EED EGLN3 EGR2 ELAVL2 ELMOD2 ELOVL3 ELOVL5 EMSY ENPP5 ENSA EPC1 EPHA4 EREG ESR1 EVX2 EXTL2 EZH1 F2 F3 FADD FAM120AOS FAM133A FAM169A FAM219B FAM222B FAM24A FAM32A FAM43A FAM81A FAP FBXL5 FBXO33 FBXO45 FBXO48 FCHO2 FGD4 FGL2 FICD FJX1 FKBP14 FOXG1 FOXJ3 FOXR2 FRG1 FXR2 FYCO1 FZD3 GABRB1 GALNT1 GALNT7 GALP GAN GCSAM GLIS3 GMNC GNA13 GNAI2 GNG10 GNPDA1 GOLGA7B GPD2 GPM6B GPR137B GPR137C GPR6 GRIN2B GSKIP GUCY1A1 GXYLT1 H4C15 HAUS8 HBP1 HDAC7 HDAC8 HECTD2 HERPUD1 HILPDA HIPK3 HNRNPD HNRNPM HOATZ HOXA1 HOXB13 HTN3 HTR1F HTR2C ID4 IDH1 IER3 IFNB1 IFRD1 IGSF1 IL10 IL12RB2 IL17A IL1R1 IL1RAP IL1RAPL2 IL3 IL36A IL36B IL36G IL36R IL36RN IL37 IL38 IL7 INO80D IP6K3 IRAK1 IRAK2 IRF5 IRF9 IRS1 IRS4 ITCH ITGA2 ITGA8 ITPRIPL2 JAK1 JPT1 JUN KANK2 KCNAB3 KCNJ1 KCNK10 KCTD6 KDM4D KDM6B KIF22 KIF23 KIR2DL2 KLHL2 KLHL20 KLHL28 KRT7 KRT85 KRTAP1-5 KRTAP13-1 KSR2 KXD1 LALBA LAMC1 LANCL1 LARP6 LARP7 LASP1 LBP LCA5L LEPROT LGI1 LGSN LHX1 LHX8 LHX9 LIMA1 LIN28A LIN28B LIN7B LMBR1L LMNB2 LNPK LOXL2 LOXL4 LPAR2 LRMDA LRRC17 LRRC8C LRRC8D LTB LTF LTN1 MAGEB2 MANBAL MAP3K12 MAP3K2 MAP4K4 MAPRE3 MARCHF4 MASTL MAT2A MATN1 MBNL1 MCM10 MCPH1 MDM4 MEF2B MEF2D MEIOB MET MEX3B MEX3C MICA MIER3 MIMS1 MKRN3 MLLT1 MLLT11 MMP16 MMP3 MPDU1 MR1 MRFAP1 MRPL24 MRPL36 MRPL43 MS4A1 MSANTD3-TMEFF1 MTCH2 MTDH MTRES1 MYB MYH13 MYLIP MYO10 MYT1L NABP1 NABP2 NAF1 NAGK NAPG NCEH1 NCOA3 NECAP1 NEDD4 NEUROD1 NFIB NFIX NHERF2 NID1 NID2 NKIRAS1 NLGN1 NOS2 NOVA1 NPAS2 NPLOC4 NPR3 NR4A2 NR4A3 NSL1 NT5C3A NT5E NTN4 NUBPL NUCB1 NUCLEOLIN NUFIP2 NUP35 OMG OPALIN OPCML OR56B4 OR9Q1 OSER1 OSM P3H1 P4HA2 PA2G4 PAAF1 PABPC1L2B PAFAH1B2 PAK5 PARP16 PATE2 PBLD PBRM1 PBX3 PCGF3 PDCD1LG2 PDCD2L PDE4DIP PDE7A PDGFA PDGFB PDGFRA PDIK1L PEA15 PERP PEX11B PEX11G PFKP PFN2 PGBD2 PGK2 PGLYRP1 PGLYRP2 PGM1 PGM3 PHF20L1 PHKB PIK3R2 PIN4 PIP4K2A PIRT PKD2 PKIA PLAGL2 PLEC PLEKHA3 PLEKHA4 PLEKHB2 PLK2 PLOD2 PLSCR4 PLXNB2 PMAIP1 PMM1 PNP POGLUT3 POLE2 POLR3G PON2 PPARG PPARGC1A PPARGC1B PPBP PPID PPIL3 PPM1K PPP1R18 PPP1R2 PPP3CA PPP3R1 PRDM1 PRDX4 PRPF40A PRPF40B PRR15 PRR9 PRRG1 PSMA4 PSMC1 PSTK PTAFR PTEN PTGES2 PTGFRN PTH PTHLH PTP4A1 PTPA PTPDC1 PTPN13 PTPN20 PTPRK PTRH1 PURA PUS10 PXK R3HDM1 RAB22A RAB27B RAB32 RAB38 RAD23B RAD54L RAP1B RARB RARG RARRES1 RASA1 RASIP1 RASL11B RB1 RBL2 RBM24 RBMS1 RBMXL2 RCAN1 REEP3 REV1 RFX6 RGMA RGMB RGS3 RHEBL1 RHOBTB3 RHOC RIIAD1 RNF128 RNF148 RNH1 RORA RPS15A RRAD RRAGD RSRP1 RUFY2 RUNX1 RUNX2 S100A12 S100PBP S1PR1 SACK1F SACS SAMD12 SAYSD1 SCAF11 SCML1 SCN2A SCN9A SDAD1 SDCBP2 SEC23A SEC62 SEMA4B SERP1 SFR1 SFTPD SLC10A3 SLC12A4 SLC17A7 SLC1A1 SLC1A2 SLC35B4 SLC35C1 SLC35F1 SLC38A1 SLC38A2 SLC45A3 SLC4A10 SLC4A7 SLC7A1 SLC7A10 SLC7A11 SLC7A5 SLCO6A1 SLITRK3 SMAD1 SMAP1 SMOC1 SNAI1 SNX16 SNX30 SNX7 SOCS1 SOCS3 SOX2 SP5 SPACA4 SPARC SPRED1 SQSTM1 SRP14 SRSF10 SRSF7 STAC STAT1 STAT3 STIM2 STK17B STOX2 STRN STX1A STX2 STX7 SYNGR3 SYPL1 SYT1 SYT14 SYT4 SYT8 TADA1 TBC1D17 TBC1D2 TBC1D20 TDRKH TDRP TENT2 TGFBR1 TGFBR2 TGIF1 THEM4 TIA1 TIMELESS TIMM17A TIMM17B TLR1 TLR10 TLR4 TLR7 TLR9 TM4SF20 TMCC1 TMCO1 TMED10 TMED2 TMED3 TMED7 TMEFF1 TMEM100 TMEM121 TMEM138 TMEM170B TMEM181 TMEM185B TMEM41B TMEM59 TMEM87A TMSB15A TMSB4Y TMT1A TNF TNFAIP2 TNFRSF10B TNFRSF21 TNFSF13B TNRC6A TOM1 TOPORS TP53 TP63 TRAF6 TRAPPC14 TRIM14 TRIM3 TRIM71 TRIT1 TRPS1 TSC1 TTI2 TTLL7 TTPA TUSC2 TWF1 TYW2 UAP1 UBC UBE2I UBE2V2 UCP3 UEVLD UGT2A3 UHRF1 UPP2 URI1 USP45 VASH2 VCAM1 VCAN VEGFA VIM VLDLR VSX1 VWC2 VWCE WDR82 WNK3 WNT5A WTAP YPEL2 YTHDC1 ZBTB11 ZBTB2 ZBTB41 ZBTB7A ZCRB1 ZDHHC13 ZDHHC20 ZFAND4 ZFAND5 ZFP3 ZIM3 ZNF208 ZNF219 ZNF253 ZNF257 ZNF275 ZNF367 ZNF486 ZNF561 ZNF595 ZNF649 ZNF676 ZNF738 ZNF800 ZNF813 ZNF90 ZNFX1 ZNRF1 ZPBP2
